Source: Rummagene, which extracts columns of genes from supplementary tables. Genes are given as human symbols even where the study used another organism, and not in the table's order.

Genes (11): CCR4, CD4, CTLA4, ENTPD1, FAS, FOXP3, IL10, IL17A, IL5, IL7R, ITGA4
Column: media-1.pdf-0-Protein_Target
Caption: Please see **Supplementary Materials and Methods**

Paper: PMC10274654
